Paper: PMC10624590
Source: Rummagene, which extracts columns of genes from supplementary tables. Genes are given as human symbols even where the study used another organism, and not in the table's order.

Column: mmc5.xlsx-Table_S4-Supplementary_Table-S4_The_intersection_of_DEGs_in_the_TCGA_and_GEO_The_target_gene_set
Caption: Supplementary material
Genes (29): AEBP1, CEBPD, CFD, CHI3L1, COL22A1, COL6A2, ETV4, GDF15, HOXA7, HOXB2, IFI6, IGFBP2, ISG15, LOXL1, NNMT, PDPN, PILRB, PITX1, PLP2, POSTN, PTX3, SLC11A1, SYCE1L, TIMP1, TMT1B, TNFRSF12A, TUBA1C, TYMP, XAF1

Column: mmc5.xlsx-Table_S4-Unnamed_1
Caption: Supplementary material
Genes (28): BCL2L12, BST2, C1R, CAPG, CARD16, CDKN1A, CLIC1, CSAD, EFEMP2, GBP1, IFITM3, IGFBP3, KLHDC8A, MDK, OAS1, PLA2G5, PRR7, RBP1, RDH5, RPS27, S100A9, SEC61G, SERPINH1, SPOCD1, TMEM158, TMEM176A, TPM2, VAMP5

Column: mmc5.xlsx-Table_S4-Unnamed_2
Caption: Supplementary material
Genes (28): ANXA2, C1S, CD151, CD99, CST3, EPCIP, FAM20C, FKBP10, HLA-B, HLA-C, ITGA7, KAT2A, LGALS1, LGALS3, MCUB, MX1, PHLDA3, PSMB8, QTRT1, RAB34, REX1BD, S100A6, S100A8, TAGLN2, TAP1, TMEM176B, TP53I13, UNC93B1

Column: mmc5.xlsx-Table_S4-Unnamed_3
Caption: Supplementary material
Genes (29): AVIL, CA12, CPVL, CYBA, DRG2, DUSP4, HOXC9, ICAM1, IGF2BP3, LAMA5, LENG8, LGALS3BP, MMP14, MRC2, MS4A6A, MT1M, NICOL1, PLAUR, PLEKHA4, PPIC, RIN1, S100A16, SCAND1, SLC16A3, SLC2A4RG, SOCS3, TGFB1I1, TRIM47, YJU2B

Column: mmc5.xlsx-Table_S4-Unnamed_4
Caption: Supplementary material
Genes (12): CAVIN1, CERCAM, FAM174C, HAMP, HOOK2, LTC4S, ROMO1, SDF2L1, SLC27A1, SRPX, TRIM22, ZYX
